Paper: PMC8684282
Source: Rummagene, which extracts columns of genes from supplementary tables. Genes are given as human symbols even where the study used another organism, and not in the table's order.

Column: 12863_2021_Article_1014.nxml--Clinical_traits
Caption: correlated clustered DEGs was constructed using STRING and then imported into Cytoscape. Using the **1**  Hub genes or highly correlated genes for clinical traitsHub geneELNPLEKBCL2L1IKZF1CTSKTHBS2ADAMTS2CDK2COL5A1Correlated genesECT2PARPBPBMD pathologyKDM5DCXCL5
Genes (14): ADIPOQ AIF1 C3AR1 CD33 CEP55 DMD FYB1 IRF8 KNL1 KRT33A LAPTM5 NT5E PLEK TLR7

Column: 12863_2021_Article_1014.nxml--Remarks
Genes (13): ADAMTS2 BCL2L1 CDK2 COL5A1 CTSK CXCL5 ECT2 ELN IKZF1 KDM5D PARPBP PLEK THBS2
